Paper: PMC4237271
Source: Rummagene, which extracts columns of genes from supplementary tables. Genes are given as human symbols even where the study used another organism, and not in the table's order.

Column: cddis2014462x4.xlsx-Down_adipo_D10-Unnamed_16
Caption: Click here for additional data file
Genes (1321): ABCB5 ABL2 ABLIM1 ABR ABRACL ACCSL ACOT7 ACP5 ACYP1 ADAM19 ADAMTS12 ADAMTS14 ADAMTS6 ADCY4 ADGRE1 ADGRG1 ADGRL4 ADK ADORA2B ADTRP AFDN AFG2B AFP AGMAT AHI1 AHNAK2 AHRR AIM2 AJUBA AK5 AKAP19 ALDH1A3 ALKBH8 ALYREF AMDHD2 AMIGO2 AMMECR1 ANAPC1 ANAPC15 ANK1 ANKFY1 ANKRD29 ANKRD35 ANKRD36 ANKRD36B ANKRD44 ANLN ANP32E ANXA1 ANXA10 AOPEP AP1S3 APCDD1L APOBEC3B APOBEC3F APOBEC3G APOL3 AQP9 ARHGAP11B ARHGAP22 ARHGEF10 ARHGEF3 ARHGEF39 ARHGEF5 ARID1B ARL17A ARL4A ARL4C ARMC9 ARPC1B ARSI ARVCF ASF1B ASPM ATAD3A ATAD3B ATP8A2 ATP8B1 AUNIP AURKA AURKB AUTS2 AVIL AXL B3GLCT B4GALNT1 BAALC BACE2 BAIAP2 BATF2 BATF3 BCAP29 BCAT1 BCL11B BCL2L12 BDKRB1 BDNF BEND7 BHLHE40 BIRC5 BLID BLM BMP2 BMP2K BMP4 BORA BRCA1 BRCA2 BRD8 BRI3 BRME1 BST2 BTC BTN2A2 BUB1 BUB1B BUB3 C11orf87 C12orf75 C14orf132 C17orf78 C1GALT1 C21orf58 C9orf40 CA11 CACNA1A CACNA2D1 CADM1 CALHM2 CALML4 CAMK1D CAMK2N1 CAPG CAPN15 CAPRIN2 CARD10 CARD16 CASP10 CASP6 CATSPER1 CATSPER2 CAVIN2 CAVIN3 CAVIN4 CBFA2T2 CBR3 CBX5 CCBE1 CCDC136 CCDC14 CCDC149 CCDC18 CCDC34 CCDC74B CCDC88B CCDC9B CCK CCL2 CCL26 CCL3 CCL7 CCNA2 CCNB1 CCNB2 CCNE2 CCNO CCR1 CCR10 CD109 CD24 CD274 CD44 CD47 CD74 CDC20 CDC25A CDC25B CDC25C CDC27 CDC42EP1 CDC45 CDCA2 CDCA3 CDCA4 CDCA5 CDCA7 CDCA7L CDCA8 CDCP1 CDH6 CDK1 CDK17 CDK2 CDK2AP1 CDK4 CDKN2D CDKN3 CDT1 CELF2 CENATAC CENPA CENPE CENPF CENPI CENPK CENPM CENPN CENPO CENPP CENPU CENPW CEP128 CEP15 CEP152 CEP170 CEP43 CEP55 CEP78 CERS1 CFAP251 CFAP299 CFB CFI CGAS CGNL1 CH25H CHAF1A CHAF1B CHEK1 CHTF18 CIITA CISH CIT CKAP2 CKAP2L CKS1B CLCF1 CLGN CLIC1 CLIC5 CLN6 CMPK2 CNDP1 CNIH3 CNP CNTNAP1 CNTNAP3 COL13A1 COL14A1 COL16A1 COL1A1 COL8A2 COMMD4 COMMD7 COPRS COXFA4L3 CPAP CPLANE1 CPXM2 CRABP2 CRACR2A CRY1 CSE1L CSF1R CSRNP1 CSRNP3 CSRP3 CTHRC1 CTNNAL1 CTNNBIP1 CTNS CTSK CTSL CTSS CTTN CYB5R2 CYB5R4 CYLC2 CYP27C1 CYSLTR1 CYTH1 DAZAP1 DBF4 DBF4B DCBLD1 DCBLD2 DCLRE1A DDB2 DDO DDRGK1 DDX39A DDX60 DDX60L DEF8 DENND1B DENND2A DEPDC1 DEPDC5 DGKI DHFR DHX58 DIAPH1 DIAPH3 DISP2 DKK2 DKK3 DLG3 DLGAP5 DLX1 DLX2 DLX5 DLX6 DMC1 DMKN DNAAF19 DNAH11 DNAJC17 DNAJC9 DNASE1L1 DNM3 DNMT1 DNMT3B DOCK2 DOCK4 DOCK5 DOK5 DONSON DOP1B DPF3 DPP4 DRAP1 DSCC1 DSN1 DSP DST DTL DTNBP1 DTX3L DTYMK DUS3L DYNC2I2 DYRK3 E2F1 E2F2 E2F7 E2F8 EBF3 ECM2 ECT2 EDN1 EDNRA EFNB3 EHD3 EIF2AK2 ELF4 ELF5 ELFN2 ELL3 EMB EML4 EMX2 EPG5 EPHB3 EPN2 EPS8L2 EPSTI1 ERAP2 ERBB3 ERF ESCO2 ESPL1 ESYT3 ETV1 EVA1A EXO1 EZH2 EZR F12 F2RL1 FAM111A FAM111B FAM167B FAM169A FAM180A FAM53C FANCA FANCC FANCD2 FANCG FANCI FANCL FANCM FAP FAR2 FAT1 FBN1 FBXO5 FBXO6 FDX2 FEN1 FERMT1 FGF1 FGF5 FHIP1A FHOD3 FIRRM FKBP1A FLCN FLT3LG FMNL2 FMNL3 FNDC1 FOLR3 FOXM1 FOXP1 FOXQ1 FRMD5 FRMPD4 FSCN1 FUCA1 FUT8 FXYD5 FYB1 FZD8 FZR1 GALE GALNT14 GALNT16 GALNT5 GANC GAP43 GAR1 GAS2L3 GBA1 GDF15 GDF5 GDNF GEN1 GFER GGA1 GINS1 GINS2 GINS3 GINS4 GJA1 GLE1 GLI3 GLIPR1 GLOD4 GLYATL1 GMNN GMPPB GMPR GNB3 GNG11 GNPDA1 GOT2 GPATCH2L GPER1 GPNMB GPR39 GPR68 GPRIN1 GRAMD1B GRB10 GREM2 GRIK2 GSC GSTCD GTF2F2 GTPBP3 GTSE1 GUCY1A2 H1-4 H1-5 H2AC13 H2AX H2AZ1 H2AZ2 H3C10 H3C11 H3C12 H3C2 H3C4 H3C7 H3C8 H4C1 H4C13 H4C4 HAO1 HAPLN3 HAS2 HAS3 HASPIN HAUS7 HAUS8 HBEGF HDAC9 HECW2 HELLS HELZ2 HEMK1 HERC5 HERC6 HHIP HHIPL1 HIP1R HJURP HLA-B HLA-DMB HLA-DPA1 HLA-DPB1 HLA-DQB1 HLA-DRA HLA-DRB1 HLA-DRB4 HLA-DRB5 HLA-F HMGA1 HMGA2 HMGB3 HMGN1 HMGN2 HMMR HMOX1 HNRNPA2B1 HNRNPD HNRNPH3 HOMER3 HOXB2 HOXB5 HOXB6 HOXC11 HOXC4 HPS1 HRH1 HRK HS3ST5 HYLS1 ID1 ID2 ID3 IDO1 IER2 IER3 IER5 IER5L IFFO1 IFI27 IFI30 IFI35 IFI44 IFI44L IFI6 IFIH1 IFIT1 IFIT2 IFIT3 IGF2BP3 IL11 IL13RA2 IL15 IL17D IL17RD IL21R IL32 IL4I1 IL4R IL7 ILF2 INCENP INF2 INHBA INPP4B INTS6 IQCJ-SCHIP1 IQGAP3 IRF7 IRF9 IRS1 ISG15 ITGA6 ITGB2 ITPKA ITPR3 JPT1 JUN KAZALD1 KBTBD4 KCNJ2 KCNMA1 KCNN4 KCNRG KCNS3 KCTD16 KDELR3 KHDC1 KIAA0319L KIAA0586 KIAA1217 KIAA1671 KIF11 KIF14 KIF15 KIF18A KIF20A KIF20B KIF22 KIF23 KIF24 KIF2C KIF3C KIF4A KIF5A KIFC1 KIRREL3 KIT KLF12 KLF2 KLF4 KLHL7 KLRC1 KNL1 KNTC1 KPNA2 KRT14 KRT17 KRT18 KRT19 KRT32 KRT34 KRT80 KRTAP1-5 KRTAP2-2 LAMA3 LAPTM5 LARP6 LAT2 LCTL LDB2 LGALS8 LGALS9C LHFPL2 LIG1 LIMK1 LIN54 LIN7B LIN9 LMNB1 LMNB2 LMNTD2 LOXL3 LPCAT2 LPXN LRMDA LRR1 LRRC17 LRRC32 LRRC37A2 LRRC37A3 LRRC49 LRRC75A LRRC8C LRRN3 LSM7 LYPD1 LYSMD2 LZTS1 MACF1 MACROD2 MAD2L1 MALL MAMDC2 MAP3K14 MAP3K20 MAP6D1 MAPK13 MARCKS MAST4 MAT2A MATN2 MAVS MBNL3 MC1R MCM3 MCM4 MCM5 MCM7 MCM8 MCOLN3 MCTP2 MCUB MDC1 MDK MEGF6 MELK MEOX2 MEST METRNL METTL27 MFAP2 MFAP5 MFSD1 MICA MICALL1 MICB MIOS MIS18A MKI67 MLKL MLLT11 MMACHC MMP1 MMP16 MMP24 MMP3 MNS1 MOCOS MOK MORN4 MPHOSPH9 MPP3 MPP4 MPPED2 MRGBP MRPL14 MRPL27 MRPS6 MSANTD3 MSANTD3-TMEFF1 MSH2 MSH5 MSX2 MTFR2 MTHFD1L MTMR11 MVB12B MX1 MX2 MXD3 MYB MYBL1 MYBL2 MYBPH MYD88 MYH15 MYL6B MYLK MYO19 MYO1B MYO1D MYO5A MYPN MZT1 NAAA NACC2 NAGK NAGPA NAIP NASP NAV2 NAV3 NCAPD2 NCAPD3 NCAPG NCAPG2 NCEH1 NCKAP5 NCS1 NDC80 NDE1 NDRG4 NDST2 NEK2 NEK6 NET1 NFE2 NGEF NHSL3 NIBAN1 NLRC5 NMI NPC1 NPLOC4 NPTX1 NRAS NREP NRF1 NRG1 NRGN NRIP3 NRM NRP1 NSD2 NSMCE4A NT5E NTAN1 NTM NTNG1 NTSR1 NUDT1 NUGGC NUP35 NUP62 NUSAP1 OAS1 OAS2 OAS3 OAZ3 OCIAD2 OIP5 OLFML2B OPA3 ORC1 ORC2 ORC6 OSBP2 OSBPL3 OTX1 P2RX4 P2RX6 P2RX7 P2RY2 P2RY6 P3H1 P3H3 PABIR3 PABPC1L PADI1 PAFAH1B3 PAIP1 PAK1 PAK3 PAQR5 PARD6A PARP10 PARP12 PARP14 PARP2 PARP9 PARPBP PASK PATE2 PATL2 PAX6 PBK PBRM1 PBX3 PCBD2 PCBP4 PCDHGA3 PCDHGB3 PCLAF PCNA PCNT PDE1C PDGFC PDLIM4 PDP1 PDS5A PDZK1 PEAR1 PER3 PHACTR4 PHF19 PHLDA1 PHLDA2 PHTF1 PICK1 PIEZO2 PIF1 PIK3CD PIK3R3 PIM2 PIMREG PITX2 PKMYT1 PKN3 PLAT PLAU PLAUR PLCB2 PLCD4 PLCE1 PLD6 PLEKHA4 PLEKHG4 PLEKHG5 PLEKHO1 PLIN3 PLK1 PLK2 PLK3 PLK4 PLP2 PLPP4 PLPP5 PLXDC1 PLXNB3 PMAIP1 PNP POC1A PODXL POLA1 POLA2 POLD1 POLE POLH POLQ POLR2D POP1 POU3F2 PPFIBP1 PPIH PPL PPM1F PPP1R14B PPP1R35 PPP1R37 PPP2R2B PPRC1 PRC1 PRDM10 PRDM8 PRIM1 PRIM2 PRKAR1B PRKG1 PROCR PRPS1 PRR11 PRR19 PRR7 PRRT2 PRSS12 PRTFDC1 PRXL2B PSG1 PSG2 PSG3 PSG8 PSMB10 PSMB8 PSMB9 PSMC3IP PSME2 PSMG1 PSRC1 PTCHD4 PTGIR PTN PTPRJ PTRHD1 PTTG1 PTTG2 PXN PYCARD QSOX1 RAB15 RAB26 RAB27A RAB27B RAB3B RAB42 RABEP2 RABGAP1 RAC2 RACGAP1 RAD18 RAD51AP1 RAD51D RAD54B RAD54L RALGPS1 RANBP1 RANGAP1 RAPGEF3 RARRES1 RASSF2 RASSF9 RBBP4 RBBP8 RBL1 RBM20 RBMX RCAN2 RCC1 RCCD1 RDM1 REC8 RECQL4 REEP4 RELL1 RELN REP15 RFC3 RFC4 RFC5 RFWD3 RFX8 RGS14 RGS4 RHBDF2 RHEBL1 RHNO1 RIBC2 RIGI RIN1 RIPK3 RMI1 RMI2 RNASEH2A RNF182 RNF213 RNF26 RNFT2 RNGTT RNLS RPA3 RPL39L RPS2 RRAD RRAGD RRM1 RSAD2 RTKN2 RTP4 RTTN RUMY4 RUNX1 S100A13 S100A2 S100A3 SACK1D SACK1G SACS SALL4 SAMD3 SAMD9L SAPCD2 SASS6 SBNO2 SBSN SCARA3 SCG5 SCHIP1 SCIMP SCIN SCLT1 SCN2A SCN9A SDC1 SDR42E1 SDSL SEC13 SEC61A2 SECTM1 SELL SEMA3A SEMA7A SENP1 SERINC2 SERINC5 SERPINB2 SERPINB8 SERPINE2 SERTAD1 SERTAD4 SETDB2 SFPQ SFXN5 SGCA SGK1 SGO1 SGSM2 SH2D4A SH3RF2 SH3TC2 SHCBP1 SIGLEC16 SIPA1L2 SIRAL2 SIRPA SIRT5 SKA1 SKA2 SKA3 SLC13A4 SLC14A1 SLC16A2 SLC17A9 SLC18B1 SLC22A4 SLC25A10 SLC25A16 SLC2A4RG SLC35F4 SLC37A2 SLC38A5 SLC43A3 SLC45A3 SLC4A8 SLC68A1 SLC7A1 SLF1 SLF2 SLFN5 SLMAP SMAD9 SMAGP SMC1A SMC4 SMN1 SMYD2 SNRPA SNRPA1 SNRPB SNRPG SNX7 SNX9 SOCS3 SP100 SP110 SP140 SPACA6 SPAG5 SPC24 SPC25 SPDL1 SPEG SPIN1 SPIN4 SPOCD1 SPON2 SPRED3 SPTLC3 SRSF7 SSBP4 SSX2IP ST8SIA1 ST8SIA5 STAC STAG1 STAMBPL1 STAT1 STEAP3 STIL STING1 STMN1 STON2 STRA6 STRIP2 STRN STX1A STX4 STYK1 SUN1 SVIP SYNJ2 SYT1 SYTL2 SYTL3 TACC3 TAFA5 TANGO6 TAP1 TARBP2 TAS2R30 TAS2R45 TBC1D19 TBC1D2 TCF19 TCF3 TCF4 TCF7 TCOF1 TDP1 TDRD7 TEAD4 TEDC1 TEDC2 TEX30 TFB1M TFDP1 TFEC TFPI2 THY1 TIAM1 TIMELESS TK1 TLR1 TLR3 TLX2 TMC7 TMEFF2 TMEM106C TMEM126B TMEM132A TMEM132B TMEM158 TMEM171 TMEM200A TMEM229B TMEM35A TMEM44 TMEM51 TMEM71 TMPO TMSB15A TMSB15B TNFRSF10A TNFRSF11A TNFRSF12A TNFRSF14 TNFRSF25 TNFSF10 TNFSF9 TNIP3 TOE1 TOMM34 TOP2A TOP6BL TOX2 TPBG TPK1 TPM1 TPM3 TPX2 TRAF3 TRAF4 TRAIP TRAK1 TRAPPC3 TRERF1 TRIM14 TRIM25 TRIM37 TRIM45 TRIM46 TRIM47 TRIM59 TRIML2 TRIOBP TRIP13 TRMT2B TRMT5 TROAP TRPV2 TRPV4 TSPAN10 TTC9C TTF2 TTK TUBA1A TUBA1C TUBB TUBB3 TUBB8 TXLNB TYMS UBA7 UBAP2 UBE2C UBE2S UBE2T UBE3B UBR7 UGT2B11 UGT2B15 UHRF1 UHRF2 ULBP3 USP18 VAT1 VAV2 VDR VEGFC VEPH1 VPS50 VSIG8 VSNL1 WDHD1 WDR62 WNT7B XAF1 XDH XG XRCC3 YEATS4 YJEFN3 YWHAH YWHAQ ZDHHC2 ZFYVE28 ZGLP1 ZGRF1 ZNF114 ZNF124 ZNF169 ZNF202 ZNF300 ZNF365 ZNF385D ZNF430 ZNF441 ZNF442 ZNF507 ZNF511 ZNF519 ZNF587 ZNF618 ZNF655 ZNF701 ZNF730 ZNF789 ZNF821 ZNFX1 ZSCAN16 ZSWIM6 ZWILCH ZWINT

Column: cddis2014462x3.xlsx-Sheet1-Unnamed_16
Caption: Click here for additional data file
Genes (2333): A1BG AADAT AAK1 ABCA3 ABCA9 ABCB5 ABCC3 ABCC6 ABCD4 ABHD13 ABHD14A ABI2 ABI3BP ABLIM1 ACAD9 ACBD3 ACER3 ACKR3 ACO1 ACOT4 ACOX1 ACOX2 ACP5 ACSF2 ACSL4 ACSS3 ACTA2 ACTL6A ADA2 ADAM19 ADAMTS13 ADAMTS14 ADAMTS5 ADAT1 ADCY3 ADCY9 ADGRA2 ADGRL4 ADH5 ADHFE1 ADIPOR1 ADISSP ADRA2C ADRB2 ADSS1 AEN AFAP1L1 AFMID AGAP3 AGBL5 AGFG1 AGL AGMAT AGPS AGT AGTR1 AHCYL1 AHI1 AHNAK AHNAK2 AJUBA AK1 AK2 AK3 AK4 AK5 AKAP1 AKAP11 AKR1B10 AKR1B15 AKT3 AKTIP ALAD ALDH2 ALDH6A1 ALDH7A1 ALG10 ALG14 ALKBH5 AMFR AMIGO2 AMN1 AMOT AMZ2 ANAPC11 ANG ANGEL1 ANGEL2 ANGPT1 ANKH ANKRD10 ANKRD13A ANKRD35 ANKRD36 ANKRD37 ANKRD40 ANKRD50 ANKRD52 ANKS6 ANO6 ANO8 ANXA2 ANXA4 ANXA5 AOX1 AP1B1 AP1S2 AP2B1 AP3M1 AP3S1 APBA1 APBB1IP APLN APLP2 APPBP2 AQR ARAP3 ARB2A ARF3 ARFIP1 ARHGAP18 ARHGAP22 ARHGAP26 ARHGAP27 ARHGAP33 ARHGAP5 ARHGDIB ARHGEF10L ARHGEF12 ARHGEF5 ARHGEF6 ARHGEF9 ARIH2 ARL1 ARL2BP ARL3 ARL4C ARL4D ARL5A ARL8B ARLN ARMC10 ARMH4 ARNT2 ARPC1A ARPC5 ARPP19 ARRB1 ARSG ARSK ARV1 ASAH1 ASAP1 ASAP2 ASAP3 ASB1 ASB13 ASCC2 ASF1A ASF1B ASH2L ASNS ASPM ASPNAT ATAT1 ATG12 ATG16L1 ATG16L2 ATG2B ATG4C ATG5 ATG7 ATMIN ATP11A ATP11C ATP5MJ ATP6V0A1 ATP6V1D ATP6V1G1 ATP6V1G2 ATP7A ATP7B ATP8B1 ATP9A ATP9B ATPSCKMT ATRAID ATXN10 ATXN3 AUNIP B3GALT6 B3GLCT B4GALT1 BAALC BABAM2 BACE1 BACE2 BAG5 BAIAP2L1 BAK1 BAX BBS1 BCAR3 BCAT1 BCAT2 BCHE BCKDHB BCL2L2 BCL7A BEND3 BEND6 BFSP1 BICD2 BIRC5 BKGD BLCAP BLM BLOC1S5 BMAL1 BMI1 BMP4 BMPR1A BNC1 BNC2 BNIP3L BOD1L1 BORCS8 BPHL BPNT2 BPTF BRD4 BRI3 BRINP3 BRK1 BST1 BTAF1 BTBD6 BTN2A2 BTN3A2 BTRC BUB1 BUB1B BUB3 C14orf132 C17orf58 C19orf25 C1QTNF1 C1orf21 C1orf52 C2orf72 C2orf76 C3 C5 C5orf63 C6orf132 C9orf40 CA13 CAB39L CACHD1 CACNA2D3 CALD1 CALHM2 CALHM3 CALM1 CALU CAMK2G CAMLG CAMSAP1 CAND1 CAP2 CAPG CAPN2 CAPRIN1 CAPZA1 CARHSP1 CARMIL1 CARS2 CASK CASKIN1 CASP2 CASP7 CASP9 CAST CATSPERZ CAVIN4 CBLN3 CBS CBX5 CBX6 CBX7 CC2D2A CCDC102B CCDC121 CCDC136 CCDC149 CCDC154 CCDC170 CCDC191 CCDC25 CCDC30 CCDC57 CCDC74B CCDC85A CCDC85C CCDC88B CCDC9 CCDC92 CCL28 CCNB1 CCNDBP1 CCNE2 CCP110 CCT5 CCT6B CD109 CD14 CD248 CD59 CD82 CD83 CD9 CD99 CD99L2 CDC25A CDC42 CDC42BPA CDC42EP4 CDC45 CDC50A CDCA3 CDCA5 CDCA7 CDCA8 CDH13 CDH2 CDIN1 CDK1 CDK13 CDK2AP1 CDK6 CDKL5 CDKN2D CDKN3 CDO1 CDON CDS1 CDS2 CELF2 CENPA CENPE CENPF CENPK CENPM CENPP CENPQ CENPU CENPW CEP120 CEP128 CEP41 CEP44 CERK CERS6 CERT1 CFAP184 CFAP251 CFAP97 CFL2 CGGBP1 CGNL1 CHCHD7 CHD3 CHIC1 CHML CHN1 CHPT1 CHRAC1 CHRDL1 CHST15 CHURC1 CIBAR1 CISD2 CKAP2 CKAP2L CKAP5 CKLF CKS1B CLCN4 CLCN5 CLCN6 CLGN CLIP4 CLK1 CLK4 CLN8 CLSTN1 CLU CMC4 CMIP CMKLR2 CMTM1 CMTM3 CMTM4 CMTM6 CMTR2 CNIH3 CNIH4 CNOT6 CNRIP1 CNTNAP3 COBLL1 COL16A1 COL18A1 COL4A2 COMMD3 COMMD6 COPS3 COPS4 COPS7A COTL1 COX11 COX4I1 COX7A1 COX7A2L COXFA4L3 CPA4 CPAP CPD CPE CPEB1 CPQ CPXM2 CRABP2 CRACR2B CREB3L4 CREBBP CREBL2 CREG1 CRIP1 CRISPLD2 CRKL CRLF1 CRTC1 CRY1 CRYGS CRYM CRYZ CSRP1 CTBP1 CTDNEP1 CTDSP1 CTDSP2 CTHRC1 CTNNBIP1 CTPS1 CTPS2 CTSB CTSC CTSF CTSH CTSK CTTN CUX1 CXCL1 CXCL12 CXCL2 CXCL8 CYB561D1 CYB5A CYB5B CYB5D1 CYB5D2 CYB5R2 CYB5R3 CYCS CYFIP1 CYFIP2 CYLD CYP1B1 CYP20A1 CYP2B6 CYP2U1 CYP4V2 CYRIA CYRIB CYSLTR1 CYTH1 DAB2IP DAG1 DARS2 DBN1 DBNDD2 DBT DCAF11 DCAF17 DCAF5 DCAF6 DCBLD2 DCK DCLK1 DCLRE1B DCP2 DCTN4 DCUN1D1 DCUN1D4 DDB1 DDB2 DDT DDX17 DDX21 DDX46 DDX5 DDX54 DEGS1 DENND5B DEPDC1B DESI2 DHFR DHRS13 DHRS7 DHTKD1 DHX15 DIDO1 DIP2C DIS3L2 DIXDC1 DKK3 DLD DLG1 DLG5 DLX1 DLX5 DLX6 DMD DMKN DMRTA1 DNAAF4 DNAH11 DNAJA2 DNAJB6 DNAJC13 DNAJC14 DNAJC15 DNAJC21 DNAJC30 DNAJC8 DNASE1L1 DND1 DNER DNMT1 DNMT3B DNPH1 DOCK1 DOCK9 DOK1 DPF3 DPP4 DPY19L1 DPY19L4 DRC4 DRC8 DSCC1 DTD1 DTYMK DUS4L DUT DVL2 DYNC2H1 DYNC2I2 DYNLT2B DYNLT3 DZIP1L DZIP3 E2F1 E2F2 E2F8 EBF3 EBI3 EDEM2 EDEM3 EDNRA EEF1AKMT2 EEF1B2 EEF2K EEF2KMT EEPD1 EFEMP1 EFEMP2 EFNB1 EFNB2 EFR3A EGFL8 EHMT1 EIF1AX EIF2AK3 EIF2AK4 EIF2B1 EIF2D EIF3J EIF3L EIF4A2 EIF4B EIF4EBP2 ELAPOR1 ELFN2 ELL2 ELMOD2 ELOA ELOB ELOVL6 EMB EMP2 ENAH ENC1 ENO2 ENO3 ENOX1 ENPP1 ENTPD4 EOGT EP400 EPAS1 EPG5 EPN2 ERAP1 ERC1 ERCC4 ERMAP ERMARD ERMP1 ERP44 ERVMER34-1 ESYT2 ETFBKMT ETNK1 ETS2 ETV5 EVI2A EVI5 EXO1 F3 FAABTP FABP5 FADD FADS1 FAM114A2 FAM120AOS FAM133A FAM162A FAM169A FAM171A1 FAM20A FAM20B FAM217B FAM229B FAM241A FAM86B2 FAM89A FAM91A1 FAN1 FANCA FANCC FANCD2 FANCE FANCF FANCG FANCI FAP FAR1 FARP1 FASTK FAT4 FAXC FAXDC2 FBLIM1 FBLN1 FBLN5 FBN2 FBRSL1 FBXL17 FBXL18 FBXL2 FBXL4 FBXL5 FBXO22 FBXO25 FBXO28 FBXO3 FBXO36 FBXO4 FBXW11 FCRLB FDX1 FDXR FEZ1 FHIP1A FHIP2A FIBCD1 FIBIN FIRRM FKBP9 FLCN FLRT2 FLVCR1 FLYWCH2 FN3KRP FNBP1L FNDC1 FNDC4 FOCAD FOXI2 FOXK1 FOXK2 FOXM1 FOXN3 FOXP1 FOXQ1 FOXRED2 FRA10AC1 FRAT2 FRS3 FSCN1 FSTL3 FTCDNL1 FTHL17 FTL FTSJ1 FUBP1 FUCA1 FUT4 FZD1 FZD7 GAA GAGE7 GALC GALNT10 GALNT11 GALNT12 GALNT15 GALNT16 GALNT2 GARRE1 GAS2L3 GASK1B GATAD1 GATAD2A GATD1 GBE1 GCHFR GCLC GCN1 GCSH GET1 GFM2 GFOD1 GFPT1 GGCX GGH GHITM GINS1 GINS3 GINS4 GLB1 GLCE GLI3 GLIPR1 GLIPR2 GLIS2 GLS GLT8D2 GLTP GLYCTK GM2A GMCL1 GNA12 GNAI1 GNG2 GNL1 GNPAT GNPDA2 GNPTAB GNS GOLGA1 GOLGA3 GOLGA6L9 GOLGA7B GOLM1 GOLM2 GOLPH3L GOLT1B GOPC GOT2 GPAA1 GPC1 GPC6 GPCPD1 GPD1L GPD2 GPER1 GPI GPNMB GPR107 GPSM1 GPX1 GRAMD4 GRB10 GREB1 GRIN3B GRN GSAP GSDME GSE1 GSK3A GSKIP GSN GSR GSTA4 GSTM1 GSTM2 GSTM4 GSTT2 GTF2I GTF2IRD2 GTF3A GTPBP8 GTSE1 GUF1 GULP1 GUSB GXYLT2 GZF1 H3-3A H3C15 H4C7 HACD1 HACD2 HACD3 HADH HAPLN1 HAUS2 HAUS5 HAUS6 HBS1L HCFC1R1 HCFC2 HCN3 HDAC3 HDAC4 HDAC5 HDDC3 HEATR5A HECA HECTD2 HELZ HERPUD1 HES6 HEXA HEXB HGSNAT HHIP HHIPL1 HIBADH HIF1A HIGD1A HIPK1 HIVEP2 HJURP HLA-DMB HLA-DPB1 HLA-DQB1 HLA-DRA HLCS HLTF HMGA2 HMGB3 HMOX1 HMSD HNF4G HNMT HNRNPA0 HNRNPA1L2 HNRNPA3 HNRNPC HNRNPDL HNRNPF HNRNPLL HNRNPU HOGA1 HOOK3 HOXA10 HOXA11 HOXA4 HOXA7 HOXB4 HOXB5 HOXB6 HP1BP3 HPS3 HPS4 HPSE HS1BP3 HS2ST1 HS3ST1 HS6ST1 HSBP1L1 HSD11B1L HSD17B1 HSD17B2 HSD3B7 HSPG2 HTATIP2 HTATSF1 HTR1F HYI IAH1 IARS1 ICAM1 ICAM2 ICAM3 ICMT ICOSLG IDNK IDS IER5L IFITM10 IFNAR1 IFNE IFT172 IFT27 IFT54 IFT81 IGF2BP3 IGFBP5 IGFBP6 IGIP IL13RA1 IL17RA IL1B IL1RAP ILF2 IMPA2 IMPDH1 IMPDH2 INCENP ING5 INPP4B INPP5E INPP5F INSIG2 INTS14 INTU IPO5 IPO9 IQCE IQCN IQGAP1 IQGAP3 IQSEC2 IRAK1 IRS1 IRS2 IRX3 ISLR ITGA10 ITGA7 ITGAE ITGAV ITGB1 ITGB1BP1 ITGB2 ITGB3 ITGB4 ITGB5 ITM2C ITPKB ITPR3 ITPRIPL2 JADE1 JAG1 JAM3 JCAD JCHAIN JKAMP KANK2 KANSL1 KANSL1L KAT2B KATNAL2 KATNB1 KBTBD6 KCMF1 KCNMA1 KCNS3 KCTD10 KCTD18 KCTD7 KDM6A KDSR KHDRBS3 KIAA1217 KIAA1328 KIAA1549 KIAA1549L KIAA1671 KIDINS220 KIF11 KIF13B KIF14 KIF15 KIF1C KIF20A KIF23 KIF3C KITLG KLF11 KLF12 KLF13 KLF2 KLF5 KLHDC1 KLHDC2 KLHDC9 KLHL24 KLHL42 KLHL5 KLLN KLRD1 KLRG1 KNTC1 KRABD5 KRCC1 L2HGDH LAGE3 LAMA3 LAMB3 LAMC1 LAMP1 LAMP2 LAMP5 LANCL1 LAPTM4A LAPTM5 LAT LBR LBX2 LCA5 LCTL LEMD3 LEPROTL1 LGALSL LILRB3 LIMCH1 LIMS2 LIN54 LIN9 LMBR1 LMBRD1 LMCD1 LMNB2 LRFN4 LRMDA LRP11 LRP3 LRP6 LRPPRC LRR1 LRRC20 LRRC57 LRRC66 LRRC8A LRRC8B LRRCC1 LRRFIP1 LRRK2 LRRN4CL LRTOMT LSR LSS LTAP1 LTBP2 LTO1 LUM LY6D LYPD6 LYPD6B LYPLA1 LYSMD3 LZTFL1 LZTS1 MACIR MACROH2A1 MACROH2A2 MAGEC2 MAK16 MAML1 MAMLD1 MAN1A1 MAN1C1 MAN2A2 MAN2B2 MANBA MANEA MAP3K13 MAP3K20 MAP3K3 MAP4K4 MAPDA MAPK11 MARF1 MAST4 MAT1A MATCAP1 MATN2 MAVS MB21D2 MBD2 MBLAC2 MBOAT2 MCAM MCM10 MCM3 MCM6 MCMBP MCOLN3 MCTP2 MDC1 MDFIC MDH1B MDM2 MED21 MED7 MEDAG MEF2A MEF2D MEGF6 MEGF8 MEGF9 MELK MESD MESP1 METAP2 METRN METTL14 METTL23 METTL9 MFAP5 MFNG MFSD6 MFSD8 MGLL MGME1 MGST1 MGST2 MGST3 MIB1 MICAL3 MICOS10 MID1IP1 MIGA1 MIMS1 MINDY2 MITF MKI67 MKKS MKLN1 MLEC MLF1 MLLT10 MLLT3 MLPH MMD MME MMP2 MMP3 MMS19 MMS22L MMUT MNS1 MORC3 MORN4 MOSPD1 MOXD1 MPDZ MPP3 MPPED2 MPRIP MPV17 MRAP2 MRC2 MRFAP1 MROH1 MROH8 MRPL19 MRPL51 MRPS17 MRPS27 MRPS6 MRTFB MSANTD4 MSC MSN MSRA MSRB3 MT-ATP6 MT-ATP8 MT-CO3 MT-CYB MT-ND4 MT-ND4L MT1X MTCH2 MTDH MTFR2 MTHFD2 MTHFR MTMR2 MTO1 MTR MTRF1L MTRR MTURN MTX2 MVK MXD1 MXI1 MXRA7 MYADM MYBL1 MYEF2 MYH9 MYL12A MYL5 MYO10 MYO1D MYOF MZT1 MZT2A MZT2B NAA15 NAA20 NAA38 NAAA NAB1 NAB2 NABP1 NAGA NAIP NAMPT NAP1L1 NAT1 NBPF11 NCAPD3 NCAPG2 NCBP1 NCEH1 NCOR1 NCOR2 NCS1 NDOR1 NDRG3 NDST1 NDUFA12 NDUFAF8 NDUFB8 NDUFC2 NEDD4L NEK4 NEK9 NEMP1 NEURL1B NEXN NF2 NFATC1 NFATC2IP NFIA NFIB NFKB1 NFYA NFYB NGEF NHLH2 NHS NIBAN1 NIBAN2 NIF3L1 NIN NINJ1 NIPA1 NIPA2 NIPAL3 NKRF NKTR NLK NMB NMNAT2 NNMT NOMO1 NOSTRIN NOXA1 NPAS2 NPC1 NPC2 NQO1 NQO2 NR1D2 NRBP2 NRP1 NRP2 NSD2 NSUN2 NT5DC1 NTN4 NTNG2 NUAK1 NUAK2 NUBPL NUCKS1 NUDT17 NUDT21 NUDT4 NUF2 NUMBL NUP50 NUP88 NUPR1 NUS1 NUSAP1 NXNL2 NXPH4 NXT2 NYNRIN OAT OAZ1 OAZ2 OCIAD1 ODF2L ODR4 OGA OGG1 OIP5 OLFML2A OLFML3 OPN3 OSBPL10 OSBPL1A OSBPL3 OSBPL7 OSCP1 OSTM1 OTUD1 OTUD3 OTUD6B OXCT1 OXNAD1 P2RX4 P2RX7 P3H3 P4HA2 P4HB PAAF1 PABIR2 PABPC4 PACRGL PACS2 PACSIN2 PADI1 PAFAH1B1 PAFAH1B2 PAGR1 PAIP1 PAK1 PAK2 PALLD PALS1 PAM PAMR1 PAN3 PAPLN PAQR3 PAQR5 PAQR6 PARVA PAX6 PBRM1 PBX3 PBXIP1 PCBP1 PCBP2 PCBP4 PCDH11X PCDHA1 PCDHB10 PCDHB16 PCDHB9 PCDHGA8 PCF11 PCLAF PCM1 PCMTD1 PCNP PCNX1 PCNX4 PCOLCE2 PCSK1 PCSK7 PCYOX1 PDCD4 PDCD6IP PDCL PDE12 PDE1C PDE4DIP PDE8B PDGFRB PDHA1 PDIK1L PDK1 PDLIM3 PDLIM5 PDLIM7 PDPR PDS5A PDS5B PDSS1 PDXK PEAK1 PER3 PEX13 PFKFB2 PFKFB3 PFKM PFN2 PGAP4 PGBD1 PGK1 PGM2 PGPEP1 PHF21A PHKB PHLDA1 PHLPP1 PHTF1 PHYKPL PIAS4 PIBF1 PID1 PIERCE1 PIEZO1 PIF1 PIGC PIGK PIGN PIGS PIGT PIGX PIGZ PIH1D1 PIK3CD PIK3R2 PIKFYVE PIM2 PIN4 PIP4K2A PITX2 PIWIL4 PKD2 PKN3 PKNOX1 PKP3 PKP4 PLA2G12A PLAAT5 PLAC9 PLCB2 PLCD4 PLCE1 PLEKHA1 PLEKHA5 PLEKHG3 PLEKHG4 PLEKHM3 PLEKHO1 PLEKHS1 PLIN2 PLK4 PLP2 PLPP4 PLS3 PLXDC1 PLXNA1 PLXNA4 PLXNB3 PLXND1 PMCH PMEPA1 PNKD PNLIPRP3 PNMA2 PNN PNPLA3 PNPLA7 PNRC2 PODNL1 POFUT1 POGLUT3 POGZ POLA1 POLE3 POLH POLQ POLR1B POLR1C POLR1F POLR1G POLR2E POLR2G POLR2H POLR2K POLR3G POLR3GL POMT2 POPDC1 PORCN POSTN POU3F2 PPA2 PPARGC1A PPCS PPFIBP1 PPIA PPIL1 PPIP5K2 PPM1A PPM1B PPM1F PPP1CB PPP1R12A PPP1R12B PPP1R2 PPP1R35 PPP1R3C PPP1R3E PPP1R3F PPP2R3A PPP2R3B PPP3CA PPP3CB PRADC1 PRCP PRDX4 PRDX5 PRELID3B PREPL PRICKLE2 PRIM2 PRIMPOL PRKAA1 PRKAA2 PRKAB2 PRKAG2 PRKCA PRKCH PRKD1 PRKDC PRKRA PROS1 PRPF38B PRPS1 PRR11 PRR5L PRSS23 PRSS53 PRTFDC1 PSAT1 PSD3 PSMA4 PSMD10 PSMD2 PSMF1 PSORS1C1 PSPH PTBP2 PTCD3 PTGFR PTGFRN PTGR3 PTK2B PTK7 PTP4A1 PTPMT1 PTPN11 PTPN22 PTPRF PTPRR PTPRS PTPRU PTTG1IP PTX3 PURB PUSL1 PWWP2A PXDN PXMP2 PXMP4 PXN PYGL PYGO2 PYROXD1 PYROXD2 QDPR QSER1 QSOX2 QTRT2 R3HDM1 RAB10 RAB11FIP2 RAB14 RAB23 RAB27A RAB31 RAB33A RAB3IP RAB40B RAB7A RAB7B RAB9B RABEPK RABL3 RAC1 RACGAP1 RAD17 RAD18 RAD21 RAD51 RAD51AP1 RAD51C RALA RALBP1 RAN RANBP2 RAP1A RAP1GDS1 RAP2A RAP2B RAP2C RASA1 RASA4 RASSF2 RAVER2 RBBP4 RBFA RBKS RBM24 RBM3 RBM33 RCBTB1 RCCD1 RCHY1 RCL1 RCN2 RDM1 RECK RECQL4 REEP2 REEP5 REEP6 REP15 RER1 RETREG1 RETREG2 RFFL RFK RFLNB RFT1 RFX8 RGS19 RHEB RHOBTB1 RHOBTB3 RHOD RHOQ RIC8B RIOK3 RMDN1 RMDN2 RMI2 RNASE4 RNASEH2C RNF103 RNF135 RNF141 RNF212 RNF220 RNF6 RNLS RNPEPL1 ROM1 RPL10 RPL15 RPL22 RPL22L1 RPL23 RPL37 RPL39L RPL4 RPL7 RPLP0 RPN2 RPRD1A RPRD1B RPS18 RPS23 RPS28 RPS6 RPS6KA2 RPS6KA3 RPS6KA4 RRAGD RRM2 RRM2B RRN3 RRP1B RSU1 RTL6 RTL8B RTN3 RUNX1 RUNX1T1 RUNX2 RUNX3 RXRA S100A13 S100A2 S100A3 S1PR1 SACK1D SAMD10 SAMD12 SAMD3 SAMTOR SAP18 SAP30L SAPCD1 SAPCD2 SARNP SASH1 SASS6 SBSN SCARA3 SCARB1 SCCPDH SCN9A SCOC SDC1 SDC4 SDCCAG8 SDHAF3 SDHAF4 SDHC SDHD SEC14L1 SEC63 SEL1L3 SELENON SELENOT SEMA3C SEMA5A SENP5 SENP6 SENP7 SERBP1 SERF1A SERF1B SERF2 SERPINF1 SERTAD4 SESN1 SETBP1 SETD3 SETMAR SFN SFR1 SFRP1 SFT2D3 SFXN3 SGCD SGK3 SGPL1 SH2B3 SH3BP4 SH3KBP1 SH3YL1 SHANK2 SHCBP1 SHISAL1 SHMT1 SHPRH SHTN1 SIAE SIK2 SIRPA SIRT3 SIRT4 SIRT5 SKA1 SKA2 SKA3 SKAP2 SLAMF7 SLC10A3 SLC12A2 SLC12A6 SLC14A1 SLC16A9 SLC1A3 SLC1A4 SLC22A15 SLC22A23 SLC23A2 SLC24A1 SLC25A14 SLC25A15 SLC25A16 SLC25A19 SLC25A20 SLC25A26 SLC25A30 SLC25A34 SLC25A36 SLC25A42 SLC25A43 SLC26A2 SLC26A4 SLC27A5 SLC2A1 SLC2A12 SLC2A13 SLC2A4RG SLC31A2 SLC35B4 SLC35E3 SLC38A1 SLC38A5 SLC38A6 SLC39A10 SLC39A8 SLC41A3 SLC43A1 SLC45A3 SLC48A1 SLC5A3 SLC66A3 SLC6A6 SLC6A8 SLC7A1 SLC7A8 SLC8A1 SLC9A9 SLCO1B3 SLF2 SLIT2 SMAD4 SMAD7 SMARCA1 SMARCAL1 SMARCC2 SMARCD2 SMARCD3 SMC1A SMC2 SMC5 SMCO4 SMG7 SMIM11 SMIM12 SMIM19 SMIM7 SMOC1 SMOX SMPDL3A SMYD2 SMYD3 SNAPC1 SNCA SNN SNRPE SNTB1 SNTB2 SNX1 SNX12 SNX16 SNX19 SNX30 SOAT1 SOCS4 SOD3 SORBS2 SORT1 SP2 SPAG5 SPARC SPATA18 SPATA20 SPC24 SPC25 SPCS2 SPECC1 SPG21 SPIN4 SPINK1 SPOCK1 SPRING1 SPRYD4 SPTBN1 SPTSSA SRBD1 SREK1IP1 SRP9 SRPRA SRPX SRRT SRSF1 SRSF6 SRSF7 SRSF8 SS18 SSPN SSR1 SSX2IP ST13 ST18 ST3GAL6 ST8SIA1 STAC STAG2 STARD7 STC2 STEAP2 STEAP3 STK10 STK17B STK26 STK36 STK39 STK4 STMN1 STMP1 STOM STOML1 STPG1 STRBP STT3A STUB1 STYK1 STYX SUB1 SUCLA2 SUGP2 SULF1 SULF2 SULT1A4 SUMF1 SURF1 SURF4 SUSD5 SUSD6 SYF2 SYNCRIP SYNE3 SYNGR2 SYNM SYPL2 TAB2 TADA3 TAF2 TAF6 TAGLN TANC1 TANK TAPT1 TASOR TBC1D1 TBC1D12 TBC1D13 TBC1D2 TBC1D2B TBC1D3G TBC1D5 TBL1X TBL1Y TBXAS1 TCAIM TCEA1 TCEA2 TCEA3 TCEAL8 TCEANC2 TCF12 TCF19 TCF3 TCFL5 TCP1 TCTA TCTN1 TDG TET1 TEX261 TFDP1 TFRC TGFBR1 TGFBR2 TGM2 TGOLN2 THAP12 THAP2 THBD THBS3 THRA THSD4 THY1 TIA1 TIAM1 TIAM2 TIGAR TIGD6 TIMM10B TIMM17A TIMM21 TIMP2 TIMP4 TK2 TKFC TLE1 TLE5 TLL1 TLX2 TM7SF3 TMA7 TMBIM4 TMBIM6 TMED10 TMEM106B TMEM106C TMEM107 TMEM117 TMEM119 TMEM120B TMEM121 TMEM126B TMEM128 TMEM129 TMEM130 TMEM132A TMEM144 TMEM14A TMEM14B TMEM14C TMEM158 TMEM164 TMEM167B TMEM168 TMEM17 TMEM170B TMEM185B TMEM200A TMEM201 TMEM230 TMEM233 TMEM237 TMEM245 TMEM250 TMEM254 TMEM256 TMEM260 TMEM35B TMEM38A TMEM38B TMEM42 TMEM43 TMEM54 TMEM64 TMEM80 TMEM98 TMEM9B TMSB15B TMSB4X TMT1A TMTC1 TMX4 TNFRSF10A TNFRSF10D TNFRSF11B TNFRSF1A TNFSF12 TNKS TNNT1 TNPO1 TNRC6C TNS2 TNS3 TOLLIP TOM1L1 TOMM20 TOMM34 TOP2A TOR4A TP53BP2 TP53I3 TP53INP1 TPCN1 TPD52L1 TPGS2 TPM3 TPP1 TPT1 TRAF7 TRAK1 TRAM1 TRAPPC11 TRAPPC13 TRERF1 TRIAP1 TRIB2 TRIM14 TRIM24 TRIM4 TRIM45 TRIM52 TRIM6 TRIM65 TRIM7 TRIM8 TRIOBP TRIP13 TRMT10A TRMT10B TRNAU1AP TRNP1 TRNT1 TRPC1 TRRAP TRUB1 TSC1 TSC22D3 TSN TSPAN10 TSPAN3 TSPAN6 TTC13 TTC3 TTC5 TTF2 TTL TTLL1 TTLL12 TUB TUBA1B TUBB6 TUBGCP4 TULP4 TXLNB TXNDC16 TYMS TYRO3 TYSND1 TYW5 UACA UAP1L1 UBALD2 UBAP1 UBE2B UBE2C UBE2E2 UBE2J1 UBE2Q1 UBE3B UBE4B UBR7 UBTD2 UBTF UBXN2B UFSP1 UGGT1 UGT2B7 UHRF1 ULBP1 ULK1 UNC119B UNC5B UNG UNKL UPF3B UQCRB UQCRH UROD UROS USB1 USF2 USP40 USP45 USP46 USP47 USP54 USP9X UTP11 UTP25 UTRN UVSSA VAMP4 VAPA VARS2 VAT1 VAX2 VDAC1 VDAC3 VEGFA VEGFB VEZF1 VGLL3 VGLL4 VIRMA VIT VKORC1 VMA21 VMA22 VOPP1 VPS35 VPS35L VPS37D VPS41 VPS4B VSIG10 VSNL1 VSTM4 VWCE WASHC5 WDFY3 WDHD1 WDR1 WDR11 WDR19 WDR26 WDR47 WDR55 WDR62 WDR77 WDR91 WLS WNT5A WTAP WWC2 WWC3 WWP2 XG XIAP XPO4 XPOT XRRA1 YAF2 YBX1 YIPF6 YME1L1 YTHDF1 YWHAH YWHAZ ZBED11 ZBTB14 ZBTB38 ZBTB47 ZBTB8A ZC3H12B ZC3H6 ZCCHC14 ZCCHC8 ZDBF2 ZDHHC3 ZDHHC8 ZFP36L1 ZFP62 ZFP64 ZFP90 ZFPM2 ZFY ZFYVE28 ZGLP1 ZHX1 ZIC4 ZMAT1 ZMAT2 ZMAT3 ZMIZ1 ZNF114 ZNF135 ZNF148 ZNF184 ZNF219 ZNF22 ZNF300 ZNF319 ZNF322 ZNF345 ZNF365 ZNF367 ZNF37A ZNF425 ZNF449 ZNF469 ZNF485 ZNF502 ZNF512 ZNF528 ZNF529 ZNF559 ZNF573 ZNF630 ZNF664 ZNF678 ZNF682 ZNF706 ZNF728 ZNF782 ZNF785 ZNF789 ZNF792 ZNF805 ZNF850 ZNF880 ZNG1E ZNRF1 ZSCAN18 ZSWIM7 ZWILCH ZWINT
